Paper: PMC10800815
Source: Rummagene, which extracts columns of genes from supplementary tables. Genes are given as human symbols even where the study used another organism, and not in the table's order.

Column: fvets-10-1285909.nxml-Table_2-Significantly_expressed_genes_metastatic_OM_vs_normal
Genes (21): BRAF CD274 CEACAM1 ICAM3 IRF4 IRF5 ISG20 MIF NOS2 OSM PCNA PTGS2 S100A10 S100A4 S100A8 S100A9 SOX10 TIGIT TLR4 TLR9 TP63

Column: fvets-10-1285909.nxml-Table_3-Significantly_expressed_genes_metastatic_OM_vs_Local_OL
Genes (24): BCL2 BRAF CD163 CD68 CD84 CD86 CEACAM1 IDO2 IL18 IRF8 KLRG1 MCAM NCR3 OSM PDCD1LG2 PTGS2 S100A12 S100A8 S100A9 THY1 TLR4 TLR9 TP63 VEGFA

Column: Data_Sheet_1.docx-0-Local_OL_VS_Normal_1; Data_Sheet_1.docx-1-Metastatic_OM_Vs_Normal_1; Data_Sheet_1.docx-2-Metastatic_OM_Vs_Local_OL_1
Genes (76): ANXA1 BCL2 BLK BRAF CCR5 CD14 CD163 CD274 CD3G CD4 CD68 CD84 CD86 CD99 CDKN1A CEACAM1 CIITA CTLA4 DMBT1 GZMA ICAM3 IDO1 IDO2 IFI35 IFIH1 IFIT2 IFNA7 IFNAR2 IFNB1 IFNG IFNGR1 IL13 IL15 IL18 IL2 IL6 IRF1 IRF2 IRF3 IRF4 IRF5 IRF8 ISG20 KIT KLRG1 LAG3 MCAM MIF MKI67 MR1 NCR3 NOS2 OSM PARP1 PCNA PDCD1 PDCD1LG2 PTGS2 S100A10 S100A12 S100A4 S100A8 S100A9 SMAD3 SOX10 TERT TGFB1 TGFB2 THY1 TIGIT TLR4 TLR9 TP53 TP63 TYROBP VEGFA

Column: Table_1.DOCX-1-Significantly_Expressed_Genes_Local_OL_VS_Normal_1
Genes (15): BCL2 BLK CD14 CD4 CD68 CD84 CD99 CEACAM1 IFNA7 KLRG1 MCAM PDCD1LG2 SOX10 TIGIT TYROBP

Column: Table_1.DOCX-2-Significantly_Expressed_Genes_Metastatic_OM_Vs_Normal_1
Genes (28): ANXA1 BLK BRAF CD274 CD4 CD99 CEACAM1 ICAM3 IFNA7 IRF4 IRF5 ISG20 MIF NCR3 NOS2 OSM PCNA PDCD1 PTGS2 S100A10 S100A4 S100A8 S100A9 SOX10 TIGIT TLR4 TLR9 TP63

Column: Table_1.DOCX-3-Significantly_Expressed_Genes_Metastatic_OM_Vs_Local_OL_1
Genes (31): ANXA1 BCL2 BRAF CD14 CD163 CD4 CD68 CD84 CD86 CEACAM1 GZMA IDO2 IL18 IRF5 IRF8 KLRG1 MCAM MR1 NCR3 OSM PDCD1LG2 PTGS2 S100A12 S100A8 S100A9 THY1 TLR4 TLR9 TP63 TYROBP VEGFA
